Paper: PMC11510436
Gene lists read by software from the paper's tables and supplementary files (Rummagene). Names were converted to human gene symbols, whatever the organism studied; row order is not kept.

Column: pathogens-13-00885.nxml-Table_1-Functional_Group
Genes (25): SPN, IDO1, CARD9, CCDC88B, IL21R, CMKLR1, PLCB2, CCL5, SEMA4A, SYK, FCGR2B, CD8A, ENG, BANK1, TGFB2, CD79B, CCR3, LY6G6C, IL6ST, KLRK1, FCRL1, ADGRG1, BTK, C3, LCP2

Column: pathogens-13-00885.nxml-Table_1-Padj
Genes (26): CD226, CD320, NLRC4, IL7R, ZAP70, VPREB3, IKBKE, CCR4, ADAM15, ICAM3, JAML, TIGIT, TLR3, FYN, POU2F2, TNFRSF1B, PLCG1, GPR183, FCRL3, TAGAP, NOTCH1, FCGR3A, ARRB2, CD22, ITGA5, RFTN1
